Paper: PMC4841768
Gene lists read by software from the paper's tables and supplementary files (Rummagene). Names were converted to human gene symbols, whatever the organism studied; row order is not kept.

Column: elife-10647-supp1.xlsx-TableS3_Peps_targeted_coIPs-Peptides_used_for_target_MS_analysis_of_SOX2_interactors
Caption: genes with increased or decreased expression (fold change cutoff 1.5 and paired t-test p<0.05) (**Supplementary file 1a**)  (a) Differentially expressed genes between fSOX2-Tg and fS248A-Tg cells determined by microarray. P-values, absolute fold change and direction of regulation are listed in columns 2, 3, and 4, respectively. (b) Proteins, listed by Gene name, found to interact with SOX2 in mESCs in this study. FLAG/HA IP (column 1) lists proteins found to specifically interact with SOX2 in either fSOX2-Tg or fS248A-Tg cells but not in haSOX2-Tg cells (FLAG IP control). fS48A-Tg Int./fSOX2-Tg Int. (column 2) indicates the log2 fold-enrichment of the SOX2-protein interaction between the two cell lines. Z-score (fS48A-Tg/fSOX2-Tg) indicates the enrichment score for a SOX2-protein interaction between the two cell lines. Previously identified SOX2 interactors are listed for the associated references. Full references can be found in the main text. (c) Peptides sequences and m/z values used for the targeted analysis described in Figure 6c. (d) Primers used in this study.DOI: http://dx.doi.org/10.7554/eLife.10647.025
Genes (12): DNMT1, GATAD2A, GATAD2B, HDAC1, HDAC2, MBD3, MORF4L2, MTA2, MTA3, PRMT1, SIN3A, SOX2
